Paper: PMC5770078
Gene lists read by software from the paper's tables and supplementary files (Rummagene). Names were converted to human gene symbols, whatever the organism studied; row order is not kept.

Column: ppat.1006788.s011.xlsx-USR_30Tvs22T-Upstream_Regulator
Caption: Fig. DEGs (FDR q<0.01 and CPM>1 in at least 3 samples) are shown in **S1 Table**  DEG lists.Differentially expressed genes identified by RNA-Seq comparing 22C and 30C, and 22T and 30T (C for Control, T for poly(I:C)/jetPEI Treatment). For all DEGs FDR<0.01, and CPM>1 in at least 3 samples (3 replicates for each of the four conditions). The complete IPA upstream regulator (USR) and ISMARA analyses described in Fig 6 are also provided (key regulators are shaded in yellow).(XLSX)  Click here for additional data file
Genes (172): SNAI1, RUNX3, PPARA, POU2AF1, ZBTB16, NFKBIA, PPARG, EP300, MYB, GATA6, MSX2, HIF1A, SMAD7, BCL3, TRIM24, FOXC1, SOX9, STAT1, IRF8, GLI1, SREBF1, CREB3L1, HNF4A, RELA, SP3, HNF1B, TWIST1, HSF1, HOXD10, SP1, ESR2, MYOCD, RUNX1, SOX4, STAT4, SOX11, TCF3, NOTCH3, PAX5, IRF1, SIM1, WWTR1, SMAD1, NUPR1, KLF3, SMAD3, ESR1, KDM5B, RUNX2, CREM, FOXO1, TP53, SMARCC1, CIITA, BMAL1, TAF4, GATA1, IRF4, NR1H3, RXRA, PITX2, HOXA10, BACH2, SMAD2, KEAP1, FOXC2, CTNNB1, PLAG1, SOX2, GLIS2, ZBTB7B, ERG, ETS1, SQSTM1, IKZF1, XBP1, STAT5B, KLF6, SNAI2, MEOX2, TBX5, TSC22D3, AIRE, JUND, SRF, AR, SPI1, ASXL1, HTT, MYC, BCL6, USF2, VHL, HDAC3, MYCN, IRF5, NR3C1, MTPN, PRKCB, STAT6, KLF2, NFKB1, DDIT3, SATB1, EBF1, ID1, HMGA1, HAND2, EPAS1, THRB, HDAC2, AHR, PRDM1, PML, ATF4, MRTFA, NFATC2, STAT3, CEBPB, CEBPE, FOXO4, GATA3, VDR, CREBBP, NR4A2, SMARCA4, PGR, CEBPA, SPDEF, CREB1, FOXA1, JUN, NR4A3, MSC, NEUROG1, HDAC1, GATA4, WT1, ZFP36, ARNT, NR1H2, IFI16, EGR1, ARNT2, IRF3, NFE2L2, NR4A1, FOXA2, TRIB3, NFATC1, IGF2BP1, CALR, RARA, SREBF2, ATF6, NFKB2, JUNB, MEF2C, EZH2, NOTCH1, KLF4, SMAD4, GATA2, KAT2B, FOS, SMARCB1, IRF7, MRTFB, YBX1, ECSIT, CEBPD, BRCA1

Column: ppat.1006788.s011.xlsx-USR_30Cvs22C-Upstream_Regulator
Genes (193): E2F1, MEF2C, CEBPD, NR1H3, HNF1B, DLX3, SQSTM1, NR3C1, CTBP1, GLI2, STAT4, PML, KAT2B, GLI1, MYOG, MED1, MITF, MSC, SOX11, FOXA2, STAT6, SIM1, LEF1, KLF13, STAT1, NLRC5, KMT2D, RB1, EPAS1, TBX2, CREB1, MYBL2, SPI1, GATA3, FOS, MSX2, ESRRA, AHR, FOXA1, KLF2, ARNT2, NCOA4, SP3, SOX7, MEF2D, ATF4, SOX2, MYOCD, MEN1, KLF15, AR, KLF6, NFATC2, GATA5, EGR2, CEBPB, KDM5B, NFKBIA, SOX9, SOX10, TCF3, MTPN, MRTFA, MECP2, CDKN2A, CCND1, SMARCE1, TP63, NRF1, HOXA10, NEUROG1, CEBPE, HDAC1, HNF1A, BRCA1, DNMT3B, DACH1, CREM, IGF2BP1, FOXL2, RUNX1, HOXA5, XBP1, MLX, PLAG1, GATA4, YY1, TWIST1, SMAD4, HAND2, GATA2, PAX3, GRHL2, HDAC2, PPARA, CBFB, HTT, ESR2, NFIA, SPDEF, RARG, NR4A1, TP53, MDM2, HDAC3, NUPR1, NCOR2, HSF1, TCF4, IKZF1, GATA6, JUN, STAT5B, TRIB3, FOXO3, TAF4, IRF1, RORA, FOXM1, SMARCA2, ERG, STAT5A, KLF4, SMAD3, RUNX2, STAT3, NR1H2, TFAP2C, TFE3, ELANE, PPARG, CUX1, PGR, NR2F1, CBX5, TRIM24, PAX1, EZH2, KLF3, PPARGC1A, ESR1, NOTCH1, SREBF1, MED13, SMARCA4, TBX5, NFYA, MYOD1, ACTN4, CTNNB1, SKI, CEBPA, CREBBP, YAP1, FOXO1, TAL1, AIRE, SOX4, MXI1, MYC, NFE2L2, EP300, ATF6, SNAI1, HNF4A, NR4A2, PRDM1, BMAL1, SRF, THRA, PPRC1, NR2F2, SP1, FOSL1, USF1, HOXA9, MRTFB, ZFP36, WT1, PHB2, TFAP4, NR3C2, HES1, RCAN1, RXRA, SMARCB1, RELA, ARNT, E2F3, NKX2-3, RARA, PPARD, USF2
